Paper: PMC10154285
Gene lists read by software from the paper's tables and supplementary files (Rummagene). Names were converted to human gene symbols, whatever the organism studied; row order is not kept.

Column: 285_2023_Article_1924.nxml--Proposition
Caption: known. Notice that we need to convert indirect measurements into protein/mRNA count. See Table **1**  The autoregulation inference results by our method on four data setsTCFAP2CBMP4CREB312EIF2B1HOXD8
Genes (6): BCL2L11, CCND1, ECT2, FN1, HNF4A, PFKP
